Paper: PMC8658020
Gene lists read by software from the paper's tables and supplementary files (Rummagene). Names were converted to human gene symbols, whatever the organism studied; row order is not kept.

Column: ijms-22-12927.nxml--Selenoprotein
Genes (25): SELENOI, GPX3, GPX2, GPX6, TXNRD2, SELENOT, GPX1, SELENOO, SELENON, GPX4, SELENOM, SEPHS2, TXNRD1, SELENOK, DIO2, SELENOF, SELENOP, DIO3, DIO1, SELENOS, SELENOW, SELENOH, MSRB1, SELENOV, TXNRD3
